Paper: PMC7471730
Gene lists read by software from the paper's tables and supplementary files (Rummagene). Names were converted to human gene symbols, whatever the organism studied; row order is not kept.

Column: ol-20-05-11990.nxml--Gene
Caption: targeted NGS in these 22 cases of AGC are summarized in Tables I and **II**  Results of copy number variations identified by the Oncomine Focus DNA Assay in 22 patients with advanced gastric cancerMYCERBB2FGFR2PIK3CAKRASCDK4METEGFR
Genes (8): CDK4, EGFR, ERBB2, FGFR2, KRAS, MET, MYC, PIK3CA
